Gene lists read by software from the paper's tables and supplementary files (Rummagene). Names were converted to human gene symbols, whatever the organism studied; row order is not kept.

Genes (13): ACOX3 HSD17B4 ALDH2 ACAA2 HSD17B12 TECR ACSL4 ELOVL1 CPT1A ACOX1 ECHS1 HADHB ACADVL
Column: ijbsv21p6305s1.pdf-2-Protein

Paper: PMC12594597
